Paper: PMC9536645 (part 7 of 15)
Gene lists read by software from the paper's tables and supplementary files (Rummagene). Names were converted to human gene symbols, whatever the organism studied; row order is not kept.

Column: ppat.1010867.s018.xlsx-S8_File_sheet_C-Source_Node
Caption: with COVID-19 ARDS [54]. An IL-6R network, comprising 546 genes, was generated in IPA (**S8 File**)  Interaction network for IL6-R, TNF, and IFNg pathways.(XLSX)  Click here for additional data file
Genes (101): ATF3, ATF4, BCL3, CEBPB, CEBPD, CEBPG, CIITA, CTNNB1, CYLD, DACH1, DDIT3, EGFR, EGR2, ERBB2, FOS, FOSB, FOXP3, FZD5, GLI1, GPC1, GRK5, HDAC4, HIF1A, HIPK2, HMGA1, HMGB2, ID3, IFI16, IFNG, IKBKB, IKBKG, IRF1, IRF2, IRF5, IRF7, IRF8, IRF9, JUN, JUNB, JUND, KLF6, KRAS, LGR5, LRP6, MAF, MAP3K1, MMP14, MST1R, MXD1, MYC, NFAT5, NFATC2, NFATC3, NFKB2, NFKBIA, NFKBIB, PDGFRB, PIAS2, PIM2, PKM, PLAGL2, PLK1, PML, PSEN1, PTPN6, RACGAP1, RB1, RBBP7, RBL1, RBP1, RELB, RFX5, RNF213, RORA, RRM2, RUNX2, RUNX3, SMARCB1, SMO, SNAI1, SPI1, STAT1, STAT2, STAT3, TAL1, TBP, TBX21, TGIF1, THRB, TLE4, TOP2A, TP53, TPI1, TRIP11, TYK2, VHL, WNT7A, XRCC6, YAP1, YWHAZ, YY1

Column: ppat.1010867.s018.xlsx-S8_File_sheet_C-Target_Node
Caption: with COVID-19 ARDS [54]. An IL-6R network, comprising 546 genes, was generated in IPA (**S8 File**)  Interaction network for IL6-R, TNF, and IFNg pathways.(XLSX)  Click here for additional data file
Genes (818): A2M, ABCA1, ABCB9, ACADS, ACADVL, ACAT2, ACE, ACLY, ACOD1, ACSL1, ACSS1, ACTN1, ACTN4, ADAM12, ADAM17, ADAM8, ADGRE1, ADGRE5, ADORA1, ADORA2A, ADORA2B, ADRA2A, ADRB2, AEBP2, AEN, AGER, AHR, AKR1B10, AKT3, ALDH18A1, ALDH1A1, ALDH1A3, ALDH3A1, ALDH3A2, ALOX5AP, ALPK1, ALPL, ANGPT1, ANKRD1, ANTXR1, ANXA6, AOC3, APC, APOE, APOL6, AQP1, AQP4, AQP9, AREG, ARG1, ARG2, ASL, ASNS, ATF3, ATF4, ATF5, ATG3, ATP10A, ATP1A1, ATP1B1, ATP5PF, AURKB, AXL, B2M, BACE2, BATF, BATF2, BAX, BCL2, BCL3, BCL6, BCOR, BDNF, BHLHE40, BIRC2, BIRC3, BMAL2, BMI1, BMP2, BMP6, BRCA1, BRIP1, BTG2, BTRC, BUB1, C1QBP, C1R, C2, C3, C3AR1, C5, C5AR1, CASP1, CASP3, CASP4, CASP6, CASP7, CASP8, CAT, CAV1, CBFA2T3, CCL11, CCL17, CCL18, CCL19, CCL2, CCL20, CCL21, CCL22, CCL3, CCL4, CCL5, CCN2, CCND1, CCNE1, CCR1, CCR2, CCR5, CCRL2, CD14, CD163, CD2, CD274, CD36, CD38, CD3E, CD40, CD40LG, CD69, CD74, CD80, CD83, CD86, CDK1, CDK4, CDKN1A, CDKN1B, CDO1, CEACAM1, CEBPB, CEBPD, CEBPG, CELSR1, CELSR2, CERS6, CFB, CFD, CFTR, CGAS, CH25H, CHAC1, CHEK1, CHI3L1, CHIT1, CHST3, CIITA, CITED2, CLEC7A, CLIC5, CMPK2, COPS5, COX4I1, COX7A2L, CP, CPT1B, CREB1, CREB3, CSE1L, CSF1, CSF1R, CSF2, CSF2RA, CSF3R, CSTB, CTF1, CTNNB1, CTPS1, CTSB, CTSD, CTSE, CTSH, CTSK, CTSS, CTSZ, CX3CL1, CX3CR1, CXCL1, CXCL10, CXCL11, CXCL12, CXCL13, CXCL16, CXCL3, CXCL5, CXCL8, CXCL9, CXCR2, CXCR3, CYB5A, CYBB, CYGB, CYLD, CYP19A1, CYP1A1, CYP1B1, CYP2E1, CYP3A5, CYP7B1, CYSLTR2, DAPK1, DARS1, DAXX, DDIT3, DDR2, DDX39A, DDX5, DDX60, DHX58, DIAPH3, DIO2, DLL1, DNASE1L3, DNMT1, DOK1, DPP3, DPP4, DUSP1, DUSP2, DUSP4, DUSP5, DUSP6, DUSP7, E2F1, E2F2, E2F7, EBI3, ECE1, EDN1, EDNRA, EDNRB, EED, EEF1A1, EEF2, EFNB2, EGFR, EGLN1, EGLN3, EGR1, EGR2, EIF2AK2, EIF4E, EIF4EBP1, ENG, ENO1, ENPP2, ENTPD1, EOMES, EPAS1, EPHA2, ERBB2, EREG, ERG, ESPL1, ESR2, ETS1, EZH2, F2R, F3, FABP1, FAS, FASN, FBXO32, FCER1G, FCGR1A, FCGR2A, FCGR2B, FGF1, FGF10, FGF7, FGFR1, FGL2, FKBP1A, FKBP5, FLAD1, FLT1, FLT4, FMO1, FN1, FOS, FOSB, FOSL1, FOXA2, FOXM1, FOXP3, FPR2, FTH1, FTL, FZD5, G6PD, GAPDH, GAS6, GATA2, GBP1, GBP2, GBP3, GBP4, GBP5, GBP6, GBP7, GCH1, GCLM, GDF15, GFM1, GGT5, GHR, GJA1, GLI1, GLRX, GMPR, GNA13, GNAI1, GNAI2, GNAO1, GNB4, GNB5, GNG11, GNG2, GPR108, GPR146, GPR176, GPX3, GSDMD, GSK3B, GZMB, HADHA, HADHB, HBEGF, HCAR2, HCK, HDAC2, HDC, HELZ2, HERC5, HERC6, HEY1, HGF, HIF1A, HIPK2, HK2, HK3, HLA-B, HLA-DMA, HLA-DRA, HLA-DRB1, HLA-DRB5, HLA-E, HMGA1, HMOX1, HNRNPD, HP, HSD17B7, HSP90AA1, HSP90AB1, HSPA5, HSPA8, HSPD1, HSPG2, ICAM1, ICOS, ID2, ID3, IDH1, IDO1, IFI16, IFI30, IFIH1, IFNAR1, IFNB1, IFNGR2, IGF1, IGF2, IKBKB, IKBKE, IL10RA, IL12RB1, IL12RB2, IL15, IL17C, IL17D, IL17RA, IL18, IL18R1, IL18RAP, IL1A, IL1B, IL1R1, IL1R2, IL1RN, IL27, IL2RA, IL2RB, IL33, IL33R, IL4I1, IL5, IL6, IL6R, INHBA, IRAK3, IRF1, IRF2, IRF5, IRF7, IRF8, IRF9, IRGM, IRS1, ISG20, ITGA2, ITGA4, ITGA5, ITGA6, ITGAL, ITGAM, ITGAV, ITGAX, ITGB2, ITGB3, ITPR1, JAG1, JAK1, JAK2, JAK3, JUN, JUNB, JUND, KARS1, KAT2B, KCNJ1, KCNJ2, KCNN4, KDM1A, KDR, KIT, KLF4, KLF6, KLF7, LAG3, LAMB3, LAMP2, LBR, LCN2, LDHA, LDHB, LDLR, LEPR, LGMN, LGR5, LHX2, LIF, LIFR, LMO2, LOX, LPAR4, LPL, LRP2, LTF, LY96, MAF, MAFB, MAP2K1, MAP2K3, MAP4K4, MAPK1, MAPK14, MAPK3, MARCHF1, MCM3, MCM4, MCM6, MCM7, MECOM, MEF2C, MELK, MEOX1, MGST1, MIF, MLKL, MME, MMP1, MMP14, MMP2, MMP3, MMP7, MRC1, MSR1, MT-ATP6, MT-CO3, MT-ND2, MT-ND3, MT-ND4, MT-ND4L, MT-ND5, MUC5AC, MX1, MX2, MXD1, MYBBP1A, MYBL2, MYC, MYH10, MYH7, MYH9, NAMPT, NDRG1, NEURL3, NFATC2, NFATC3, NFE2L2, NFIL3, NFKB2, NFKBIA, NFKBIB, NFKBIZ, NKX2-1, NLRC5, NME1, NME3, NOS2, NOTCH1, NOX4, NPM1, NQO1, NR3C1, NR4A1, NR4A3, NR6A1, NT5C3A, NTRK2, NUPR1, OAS1, OAS2, OAS3, OASL, ODC1, OGG1, OLIG1, OLR1, OSBPL5, OSM, OSMR, OXTR, P2RY14, P2RY6, P4HB, PAK1, PANX1, PAPPA, PARK7, PARP12, PARP14, PCK1, PCNA, PCSK1, PDCD1, PDE1C, PDE2A, PDE7B, PDGFC, PDGFRA, PDGFRB, PDIA4, PDK1, PDLIM1, PELI1, PER2, PFKFB3, PFKL, PGK1, PGLYRP2, PHB1, PHB2, PHLPP1, PIAS2, PIGR, PIK3CD, PIM1, PKM, PLA2G2A, PLAAT3, PLAGL1, PLAU, PLAUR, PLK1, PLK2, PLOD2, PLSCR1, PLXNB2, PML, POLE, PON2, PPARA, PPARGC1B, PPIF, PPM1F, PPP1R14A, PPP2CA, PRDX1, PRDX6, PRF1, PRKCA, PRKCE, PRMT1, PSEN1, PSEN2, PSMB10, PSMB8, PSMB9, PSME2, PSME3, PTAFR, PTCH1, PTEN, PTGER4, PTGES, PTGFR, PTGIS, PTGS1, PTK2, PTN, PTP4A3, PTPN2, PTPRC, PYCARD, RAB31, RAB5A, RAC1, RAC2, RACK1, RAD50, RAD51, RAN, RAP2A, RB1, RBBP7, RBL1, RBPJ, RELB, RFX5, RFXANK, RGS1, RHOA, RIGI, RIPK1, RIPK2, RNASE4, RNF213, RNF31, RNF7, RORA, RPL10, RPL7L1, RPSA, RRAD, RRM1, RRM2, RRM2B, RSAD2, RUNX1, RUNX2, RUNX3, RXRA, S1PR3, SAA1, SAMHD1, SAP30, SBNO2, SCNN1G, SEC61A1, SELE, SELL, SELP, SEMA7A, SEPTIN4, SFRP1, SFRP2, SFTPA1, SGK1, SGPL1, SHH, SIRT1, SLC15A3, SLC16A3, SLC1A2, SLC22A3, SLC25A4, SLC25A5, SLC28A2, SLC2A1, SLC2A3, SLC2A6, SLC38A2, SLC39A14, SLC3A2, SLC52A2, SLC5A3, SLC6A6, SLC7A1, SLC7A11, SLC7A5, SLFN5, SMAD1, SMAD6, SMAD7, SMAD9, SMARCB1, SMURF2, SNAI1, SNAI2, SOCS3, SOD1, SOD2, SOX11, SP100, SP110, SPHK1, SPI1, SPP1, SRF, SRM, ST14, ST6GALNAC4, STAT1, STAT2, STAT3, STAT4, TALDO1, TAP1, TAP2, TAPBP, TBP, TBX21, TCF4, TCIRG1, TET1, TET2, TFRC, TGFA, TGFB2, TGFB3, TGFBR1, TGFBR2, TGM1, TGM2, TIMM23, TIMP1, TLE4, TLR1, TLR2, TLR3, TLR4, TLR5, TLR6, TLR7, TLR8, TLR9, TMOD1, TNF, TNFAIP3, TNFRSF10B, TNFRSF11A, TNFRSF11B, TNFRSF18, TNFRSF1A, TNFRSF1B, TNFRSF4, TNFSF10, TNFSF12, TNFSF13B, TNFSF14, TNFSF15, TNFSF8, TNFSF9, TOB1, TOP2A, TP53, TPI1, TPST1, TREM1, TREX1, TRIB3, TRIM21, TRIM22, TSC22D3, TSPO, TXN, TXNRD1, TYMP, UBC, UBE2L6, UCP2, UGCG, UGDH, UNC5B, USP18, USP25, VAV1, VCAM1, VLDLR, VRK2, WARS1, WNT7A, XBP1, XCL1, XDH, YY1, ZC3H12A, ZEB1

Column: ppat.1010867.s012.xlsx-S2_File_sheet_B-HUGO_ID
Caption: scoDEGs (Fig 1D). For each comparison, log2 fold-changes (log2FC) were averaged within each species (**S2 File**)  Union and intersection of K18-hACE2 mouse and human DEGs.(XLSX)  Click here for additional data file
Genes (1081): ABI3BP, ABR, ABRACL, ACKR1, ACP2, ACSS1, ACTB, ACTG1, ACTL6A, ACTN1, ACTN2, ACTR3, ADAM10, ADAM15, ADAMTS17, ADAMTS2, ADAMTS5, ADAMTS9, ADAR, ADGRD1, ADGRG6, ADM, ADORA2A, ADRA1A, AFG3L2, AFTPH, AGAP3, AGER, AGO1, AGPAT4, AHNAK, AIDA, AK3, AKAP7, ALDH18A1, ALDH1B1, ALDH3A2, ALDH5A1, ALOX5AP, ALPL, AMOTL1, ANKRD10, ANKRD29, ANO1, ANPEP, ANXA6, AP1G2, APBB1IP, APBB3, APLP2, APOD, APOE, APOL6, ARAP2, ARC, ARF6, ARG2, ARHGAP21, ARHGAP29, ARHGAP32, ARHGAP4, ARHGAP9, ARHGEF15, ARHGEF25, ARHGEF26, ARHGEF3, ARHGEF38, ARHGEF6, ARHGEF9, ARID3A, ARL5B, ARPC1B, ARRB1, ARRB2, ARRDC2, ASAP1, ASCC3, ASPM, ATAD3A, ATF3, ATF4, ATF6B, ATG9A, ATIC, ATP10A, ATP13A4, ATP1A1, ATP6V0A1, ATP6V0C, ATP8B2, AXL, BACE2, BAG4, BASP1, BATF2, BAZ1A, BCAS3, BCL2L1, BCL3, BHLHE40, BICD1, BICRAL, BID, BNIP3L, BPIFB1, BRCA1, BRIP1, BST2, BTBD19, C1QB, C1QC, C1QTNF7, C3AR1, C5AR1, C6, CADM1, CALR, CAMK2N1, CAPRIN2, CARNMT1, CASP7, CASS4, CAT, CAV1, CAV2, CAVIN2, CBX4, CBX7, CCDC22, CCDC86, CCDC88C, CCDC9, CCL11, CCL19, CCL2, CCL20, CCL7, CCN2, CCNG1, CD163, CD2, CD248, CD274, CD276, CD38, CD48, CD53, CD69, CD74, CD83, CD86, CD8A, CD9, CDC50A, CDH13, CEBPB, CEBPG, CEMIP, CENPE, CEP68, CERS6, CFL1, CFLAR, CGAS, CGNL1, CHL1, CHP2, CIITA, CILK1, CITED2, CKAP4, CLCN7, CLDN1, CLDN18, CLDN2, CLEC12A, CLEC1A, CLEC4D, CLEC4E, CLEC5A, CLEC7A, CLIC4, CLIC5, CLINT1, CLIP4, CLMP, CMPK2, CMTR1, CNTROB, COL12A1, COL16A1, COL1A1, COL1A2, COL3A1, COL4A1, COL4A3, COL5A1, COL5A2, COL6A1, COL6A3, CORO1C, CORO2B, COTL1, COX18, COX7A2, COX7B, CPD, CPED1, CPLX2, CRELD2, CRISPLD2, CRYAB, CRYBG1, CSDE1, CSF1, CSRNP1, CST7, CSTB, CTDSP2, CTHRC1, CTSA, CTSB, CTSC, CTSS, CUL9, CX3CR1, CXCL10, CXCL11, CXCL14, CXCL16, CXCL17, CXCL9, CXXC4, CYB5D2, CYBB, CYFIP2, CYP1A1, CYP7B1, CYRIB, DAXX, DCAF15, DCK, DCP2, DDB2, DDHD2, DDX60, DENND5A, DENND6A, DGUOK, DHX58, DISP1, DKK3, DMBT1, DNAAF3, DNAJB11, DNAJB4, DNMT1, DOCK1, DOK2, DOK3, DPYSL2, DTX2, DTX3L, DUSP1, DUSP16, DUSP4, ECE1, ECT2, EEF2, EFCC1, EGR1, EHD4, EIF2AK2, EIF2B4, EIF2S2, EIF3B, EIF3D, EIF3E, EIF3H, EIF4G1, ELK3, EMB, EMILIN1, EML1, EMP1, ENAH, ENC1, ENTPD1, ENTPD6, ENTPD7, EPAS1, EPB41L5, EPS8, EPSTI1, ERBB2, ESYT3, ETV1, EVI2A, EVI5, EVL, EXOSC7, EXPH5, EZR, FADS1, FAM13A, FAM168B, FAM199X, FAM32A, FANCC, FAP, FASTKD4, FAT3, FBLIM1, FBN1, FBXO32, FCER1G, FCRLA, FDPS, FES, FGF1, FGL2, FGR, FHIP2B, FHL3, FKBP10, FLNC, FLOT1, FLRT3, FMO2, FMO5, FNDC3A, FOS, FRAS1, FREM2, FSCN1, FSTL1, FTH1, G0S2, GADD45B, GADD45G, GALNT13, GALNT18, GALNT7, GART, GASK1B, GBP5, GCH1, GDF15, GFER, GFPT1, GGCT, GIMAP7, GLIPR1, GLO1, GLRX, GMFB, GNAS, GNB1, GNG11, GNG2, GNPTAB, GNS, GPM6B, GPN2, GPR141, GPR146, GPR160, GPR65, GPRC5A, GPRC5B, GPX2, GRIA1, GSR, GTF2A1, H2AZ1, H2BC8, HAT1, HCFC1R1, HCK, HCLS1, HECTD1, HEG1, HELZ2, HERC6, HEXB, HHIP, HIF3A, HILPDA, HLF, HMCN1, HMGA1, HMGB2, HMGXB3, HMOX1, HNRNPAB, HNRNPH2, HPGD, HSH2D, HSP90B1, HSPA2, HSPA5, HSPB6, HSPH1, ICA1L, ID2, IFI30, IFI35, IFI44, IFIH1, IFIT2, IFNGR2, IGF2R, IGFBP5, IGIP, IGSF10, IGSF6, IL15, IL18R1, IL18RAP, IL1A, IL1R2, IL1RN, IL27, IL2RA, IL2RB, IL33R, IL4I1, IL6, ING2, INTS1, IQGAP1, IRF5, IRF7, IRF9, ISG15, ISG20, ISYNA1, ITGAV, ITGB3, ITPR1, ITSN1, JAK3, JUNB, JUP, KANK2, KATNB1, KCNJ13, KCNJ2, KCNJ8, KCNK5, KCNS3, KCTD10, KCTD2, KDM2B, KEAP1, KIF23, KIF26B, KIT, KLF4, KLF7, KLHDC4, KLHL24, KLHL3, KLHL42, KRI1, LACC1, LAMA2, LAMA3, LAP3, LAPTM5, LARP1, LBH, LCN2, LCP1, LCP2, LDHA, LIFR, LIMCH1, LIPG, LITAF, LMNB1, LMO7, LONP1, LOX, LPCAT4, LRIG1, LRP8, LRRC1, LRRC57, LRRC59, LRRN3, LRSAM1, LSM12, LSM4, LSM5, LST1, LTF, LY6E, LY86, LYN, MACF1, MAGI2, MAGI3, MALSU1, MAP1B, MAP2K3, MAP2K6, MAP3K6, MAP3K9, MAP4, MAP4K2, MAPK1, MAPK14, MAPK3, MARCHF8, MARCKSL1, MASP1, MAST2, MAT2A, MBIP, MCAM, MCCC2, MCM4, MCM7, MCTP2, ME1, MEF2C, MFAP4, MFGE8, MGLL, MGST1, MICAL1, MIER1, MIF4GD, MILR1, MITD1, MKI67, MLH3, MME, MMP14, MMP2, MMP25, MMRN1, MOB1A, MPV17, MPZL1, MRC1, MRPL3, MRPL32, MS4A7, MSI2, MTHFD2, MTHFR, MTMR6, MTURN, MUC5AC, MUC5B, MXD1, MXI1, MYC, MYCT1, MYH10, MYO1G, MYO9A, MYO9B, MYRIP, NAA20, NAA25, NAGA, NAMPT, NAP1L1, NAPSA, NASP, NAT9, NBEAL1, NCALD, NCF2, NCF4, NCKAP5, NCSTN, NDNF, NDRG1, NDRG2, NDUFA11, NDUFA12, NDUFS5, NEBL, NEK7, NF2, NFKBID, NHSL2, NID1, NID2, NIPAL3, NKG7, NLGN2, NME2, NMI, NMRAL1, NOCT, NOD1, NOTCH2, NPNT, NPR2, NR1D2, NR3C1, NR4A1, NRBP2, NRCAM, NTN4, NTPCR, NUCLEOLIN, OAF, OAS2, OAS3, OCIAD1, ODF2L, OPHN1, OSMR, OSTF1, OSTM1, OXCT1, P2RY13, P2RY14, P3H2, P4HB, PAK1, PALS1, PARD6G, PARP10, PARP12, PARP14, PARP3, PARP9, PCGF5, PCNA, PCSK5, PCYOX1, PDCD10, PDE5A, PDE8B, PDIA3, PDIA4, PDIA6, PDLIM3, PDLIM7, PDPN, PDZD2, PEAK1, PER2, PER3, PFDN4, PFN1, PGF, PHACTR2, PHC2, PHF13, PHLDA3, PHLPP1, PIEZO1, PIGR, PIK3AP1, PIK3IP1, PIK3R4, PIM1, PITHD1, PKIA, PKM, PKN1, PLAC8, PLAGL1, PLAGL2, PLAU, PLAUR, PLBD1, PLCD1, PLCE1, PLCL1, PLEK, PLEKHH2, PLIN2, PLK2, PLOD2, PLXNA2, PML, PMM2, PNO1, PNPLA8, PNPT1, POLE, POLR2M, POMP, POR, POSTN, PPA1, PPFIBP2, PPIB, PPIF, PPIG, PPL, PPM1F, PPM1K, PPP1CB, PPP1R16B, PPP1R18, PPP1R3C, PPP3CA, PRDM15, PRDM6, PREX2, PRG4, PRICKLE2, PRKAG2, PRKN, PRMT1, PRNP, PRPS2, PRR11, PRR3, PRRC1, PRRG1, PRRX1, PRXL2C, PSMA2, PSMA6, PSMA7, PSMB1, PSMB2, PSMB3, PSMC6, PSMD14, PSMD2, PSMD4, PSMD8, PSTPIP2, PTAR1, PTCH1, PTDSS2, PTEN, PTGFR, PTGFRN, PTGS1, PTK2B, PTK7, PTP4A2, PTPN4, PTPRC, PTRH1, PTX3, PUS1, PWP2, QSER1, QSOX1, RAB31, RAB37, RAB5C, RAB8A, RAC1, RAC2, RALBP1, RALGPS2, RAP2B, RASSF1, RBBP8, RBFA, RBIS, RBM19, RBM33, RBMS3, RCAN1, REPS2, RFK, RGS9, RHBDD2, RHOBTB3, RHOC, RHOG, RHOQ, RIDA, RIGI, RMDN1, RND1, RNF11, RNF13, RNF144A, RNF149, RNF19B, RNF213, RNF31, ROBO2, ROBO4, ROCK2, ROMO1, ROR2, RORA, RPL13, RPL26, RPL27, RPL34, RPL38, RPL39, RPL6, RPL7, RPN1, RPRD1A, RPS15A, RPS16, RPS24, RPS27L, RPS29, RPS6KB2, RRBP1, RRM2, RRP7A, RSAD2, RSPO1, RTKN2, RTN4, RTP4, S100A8, S1PR1, S1PR2, S1PR3, SAMD12, SAMD9L, SAMSN1, SAP30, SAT1, SCN7A, SCNN1G, SCPEP1, SCUBE1, SCUBE2, SDCBP, SELL, SEMA3A, SEMA3E, SEMA6A, SEMA6B, SERPINE1, SERPINH1, SESN2, SF3B6, SFN, SFRP1, SFTPC, SFTPD, SGK1, SGSM3, SH3BGRL3, SH3BP5, SH3GLB1, SH3PXD2B, SH3RF1, SHANK2, SHC1, SHFL, SIGLEC1, SIKE1, SIN3B, SIX4, SKIC2, SLAMF7, SLC11A1, SLC15A3, SLC16A1, SLC16A6, SLC16A7, SLC19A3, SLC20A1, SLC25A23, SLC25A32, SLC25A5, SLC2A1, SLC30A1, SLC30A4, SLC38A5, SLC38A6, SLC39A1, SLC39A14, SLC39A8, SLC3A2, SLC5A3, SLC5A9, SLC7A1, SLC7A2, SLC9A1, SLC9A8, SLIT2, SLPI, SMARCB1, SMCHD1, SMG5, SNAI1, SNAI2, SNED1, SNX25, SOCS7, SON, SP110, SPAAR, SPARCL1, SPG7, SPHK1, SPI1, SPN, SPON1, SPP1, SPTBN1, SPTLC1, SPTLC2, SPTSSA, SQSTM1, SRPK1, SRPX, SRRM2, SRSF9, SSR3, ST6GALNAC3, STAP1, STARD10, STARD3, STARD5, STAT1, STIL, STK40, STOM, STON2, STX11, STXBP4, STXBP6, SUPV3L1, SURF4, SVIP, TAF1D, TAL1, TANK, TAOK1, TAP1, TBC1D1, TBC1D13, TBC1D16, TBC1D2, TBCD, TBX2, TCF21, TCF25, TCP11L2, TDRD7, TET1, TFPI, TGFBI, THBS1, THOC6, THRB, THY1, TIMP1, TJAP1, TJP1, TLR1, TLR2, TLR4, TLR7, TLR9, TMED5, TMEFF2, TMEM108, TMEM125, TMEM144, TMEM160, TMEM176B, TMEM184C, TMEM38B, TMEM51, TMEM65, TMOD1, TMPRSS2, TNC, TNF, TNFAIP3, TNFAIP6, TNFRSF14, TNFRSF21, TNFSF14, TNFSF8, TNIP3, TNS1, TNS2, TNS3, TOM1L2, TOP2A, TOP3A, TOR1B, TPGS2, TPP1, TPPP, TPT1, TRAF2, TRAK2, TREM1, TRIM14, TRIM17, TRIM21, TRIM69, TRMT44, TRMT61A, TRPC6, TSHZ2, TSPAN18, TSR1, TSSC4, TTL, TTLL7, TUBA1C, TUBA4A, TUBGCP2, TWF2, TWSG1, TXNDC11, TXNRD1, TYROBP, UACA, UBA7, UBC, UBE2H, UBE2J2, UBE2L6, UBXN7, UCHL5, UCP2, UGGT2, UNC93B1, UPK1B, UQCRB, UQCRC1, URB1, USB1, USP36, UTP20, UTP4, VAPB, VCAN, VEPH1, VEZF1, VIM, VLDLR, VMP1, VPS54, VSIG10, VSIG2, VSNL1, VSTM4, VWF, WAS, WDR26, WDR37, WDR5, WFS1, WIF1, XAF1, XPO6, YBX1, YES1, YPEL3, YY1, ZBP1, ZBTB4, ZC3H7A, ZC3HAV1, ZCCHC24, ZCCHC7, ZFHX3, ZHX3, ZMAT1, ZMYND19, ZNFX1, ZNHIT6, ZSCAN29, ZSWIM8, ZWILCH, ZZEF1

Column: ppat.1010867.s011.xlsx-S1_File_sheet_B-HUGO_ID
Caption: RSEM and EdgeR, with a q<0.05 filter applied to provide Differentially Expressed Genes (DEGs) (**S1 File**)  DEGs, orthoDEGs, and scoDEGs from K18-hACE2 mice and humans in response to SARS-CoV-2 infection.(XLSX)  Click here for additional data file
Genes (1621): ABAT, ABCA5, ABCA9, ABCC9, ABI3BP, ABLIM3, ABRACL, ABTB2, ACADM, ACCS, ACKR1, ACKR4, ACOD1, ACOT6, ACP5, ACSS1, ACTA1, ADA, ADAM15, ADAM22, ADAM33, ADAMTS10, ADAMTS17, ADAMTS4, ADAP1, ADAR, ADCY1, ADGRG6, ADGRL1, ADM, ADORA2A, ADORA2B, ADRA1A, AEN, AFTPH, AGO4, AGR2, AHR, AIDA, AIF1, AKAP5, AKAP7, AKAP8L, AKTIP, ALDH18A1, ALDH1B1, ALDH5A1, ALDH6A1, ALG6, ALOX12B, ALOX5AP, ALPL, AMIGO3, AMOT, AMT, ANAPC10, ANGPTL4, ANGPTL7, ANGPTL8, ANKFY1, ANKRD1, ANKRD10, ANKRD24, ANO1, ANTXR1, ANTXR2, AOAH, AP5B1, APLP2, APOBEC1, APOC2, APOD, APOL6, APPL2, ARC, ARF6, ARG1, ARG2, ARHGAP20, ARHGAP21, ARHGAP8, ARHGEF10, ARHGEF28, ARHGEF37, ARHGEF6, ARHGEF9, ARID5A, ARL11, ARL15, ARL5C, ARMC2, ARMH4, ARPC1B, ARPC3, ARRB2, ARSI, ARSK, ASAP3, ASCC3, ASF1B, ASNS, ASPG, ASPRV1, ASS1, ATF3, ATF4, ATP10A, ATP10B, ATP13A1, ATP13A4, ATP1A3, ATP1B2, ATP2A1, ATP6V0C, ATP6V1G2, ATP8B4, AUTS2, AXL, AZI2, B2M, B4GALT5, BAG4, BAK1, BASP1, BATF, BATF2, BATF3, BAX, BAZ1A, BBS9, BCAS1, BCL2L1, BCL3, BCL7A, BDKRB1, BDKRB2, BEGAIN, BEST3, BHLHE40, BID, BIRC3, BMP3, BMX, BNIP3L, BPIFB1, BRIP1, BST1, BST2, BTBD8, C1QA, C1QB, C1QC, C1QTNF7, C2, C3, C3AR1, CACNA1S, CACNA2D4, CACYBP, CADM1, CALHM6, CALR, CAPG, CAPNS2, CAPRIN2, CARHSP1, CASD1, CASP1, CASP6, CASS4, CAT, CAV1, CAVIN3, CBX7, CC2D2A, CCDC159, CCDC62, CCDC86, CCDC88B, CCL11, CCL19, CCL2, CCL20, CCL3, CCL4, CCL7, CCL8, CCNE1, CCNO, CCR1, CCR2, CCR5, CCRL2, CD14, CD163, CD177, CD180, CD19, CD274, CD300A, CD300E, CD300LD, CD300LF, CD38, CD40, CD48, CD52, CD53, CD69, CD72, CD80, CD83, CD86, CDADC1, CDC14B, CDC34, CDC42BPG, CDC6, CDCA5, CDH11, CDH13, CDHR3, CDK19, CDKL1, CDKL2, CDKN1A, CDKN2D, CDKN3, CDON, CDT1, CEBPB, CEBPD, CEMIP, CENPU, CEP68, CEP72, CEP85, CERS4, CFAP20DC, CFAP221, CFAP43, CFB, CFL1, CFP, CGAS, CGN, CH25H, CHAC1, CHCHD1, CHD3, CHL1, CHML, CHMP4B, CHP2, CHRDL1, CHRNA7, CHRNB2, CHST2, CHST3, CILP2, CITED4, CKS2, CLCA1, CLDN18, CLDN2, CLDN8, CLEC12A, CLEC2D, CLEC4D, CLEC4E, CLEC5A, CLEC7A, CLEC9A, CLIC1, CLIC4, CMPK2, CMTM4, CMTR1, CNBD2, CNDP2, CNFN, CNGB3, CNKSR1, CNP, CNTNAP1, COCH, COL12A1, COL14A1, COL27A1, COL4A3, COL4A4, COL4A5, COL4A6, COLGALT2, CORO1A, CORO1B, CORO2A, CORO6, COTL1, COX18, COX7A2, COX7B, CPA4, CPE, CPED1, CPM, CRABP2, CREB5, CREBL2, CRELD2, CRLF2, CRYBG1, CSDC2, CSF1, CSF2, CSF2RB, CSRNP1, CST7, CSTB, CTHRC1, CTNNAL1, CTNND2, CTSB, CTSS, CTSW, CTSZ, CTTNBP2, CXCL10, CXCL11, CXCL13, CXCL16, CXCL17, CXCL9, CXXC4, CYB5R3, CYBA, CYBB, CYBRD1, CYCS, CYP1A1, CYP2U1, CYP39A1, CYP7B1, CYRIB, CYSRT1, CYTH4, DAPK3, DAPL1, DAW1, DAXX, DBNL, DCK, DDB2, DDC, DDHD2, DDI2, DDIT3, DDO, DDX24, DDX28, DDX60, DEPTOR, DERA, DHFR, DHTKD1, DHX58, DIPK2A, DIPK2B, DIRAS2, DIXDC1, DMBT1, DNAH5, DNAH6, DNAH8, DNAI3, DNAJB11, DNAJB4, DNAJC28, DNASE1L3, DNM3, DOHH, DOK1, DOK2, DOK3, DPYSL2, DRC10, DTX2, DTX3L, DUOX1, DUSP2, DUSP28, DUSP5, DZANK1, DZIP1, EBF4, EBI3, ECM2, ECT2L, EDN3, EDNRB, EEF1AKMT4, EEF1E1, EFCAB3, EFCC1, EFEMP1, EFHD2, EFNB2, EIF2AK2, EIF2S2, EIF3E, EIF4EBP1, EIF5A, EIF6, ELF3, ELF5, ELK3, EMP3, ENPP2, ENTPD5, EOMES, EPAS1, EPB41L3, EPB41L5, EPDR1, EPHA2, EPM2A, EPSTI1, ERG, ERP29, ESD, ESM1, ESR2, ESYT3, ETV1, EVI2A, EXD2, EXOSC7, F10, F3, FAM111A, FAM13C, FAM161A, FAM171A1, FAM193B, FAM20A, FAM221A, FAM25C, FAM81A, FANCB, FANCC, FAP, FAT3, FAT4, FBL, FBLN5, FBXL15, FBXL20, FBXO6, FCER1G, FCGR2B, FCRL5, FCRLA, FDPS, FEN1, FERMT3, FES, FFAR4, FGF1, FGF10, FGF11, FGGY, FGL2, FGR, FHL3, FIGN, FIGNL1, FKBP5, FLG, FMO5, FNDC1, FNDC3A, FNDC9, FOSL1, FOXN3, FPR2, FRAS1, FREM2, FSCN1, FYRD1, FZD3, FZD6, GAB1, GADD45B, GADD45G, GAL3ST2, GALC, GALE, GALM, GAPDH, GASK1A, GASK1B, GATM, GBP2, GBP4, GBP5, GBP6, GCH1, GCSAM, GDA, GDF15, GDPD3, GET3, GFER, GFPT2, GGACT, GGCT, GGT5, GID4, GIMAP7, GJB3, GJB5, GLB1L2, GLB1L3, GLI1, GLIPR1, GLIPR2, GLP1R, GLRX, GLT8D2, GMPPB, GOLM2, GP2, GPC3, GPR141, GPR155, GPR160, GPR171, GPR176, GPR35, GPR65, GPR87, GPRASP2, GPRIN3, GPSM2, GPX2, GREM2, GRIA1, GRINA, GRN, GSDMD, GSG1L, GSR, GSTM1, GTSE1, GUCY1A1, GXYLT2, GYPC, GZMA, GZMB, H2BC21, H4C4, HACL1, HAP1, HAT1, HCAR2, HCK, HCLS1, HDAC8, HELZ2, HEPACAM2, HEPH, HERC6, HHIP, HK2, HK3, HLF, HMCN1, HMG20A, HMGA1, HMGB2, HMGCLL1, HMGCS2, HMOX1, HOXA2, HOXA3, HOXA5, HPSE, HPX, HRH2, HRNR, HS2ST1, HSD11B2, HSD17B11, HSD17B4, HSH2D, HSPA5, HSPB6, HSPB8, HSPBP1, HYKK, ICAM1, ID4, IDS, IER5, IER5L, IFI30, IFI35, IFI44, IFIH1, IFIT2, IFIT3, IFITM1, IFITM2, IFITM3, IFNB1, IFNG, IFRD1, IFT80, IGF2BP1, IGFBP3, IGFBP5, IGIP, IGSF10, IGSF6, IGSF8, IKBKE, IL10RA, IL12RB1, IL12RB2, IL15, IL15RA, IL17RC, IL18BP, IL1A, IL1B, IL1R2, IL1RN, IL21R, IL27, IL2RA, IL2RB, IL2RG, IL4I1, IL6, IL9R, INAVA, ING2, INHBA, INPP1, IRF1, IRF5, IRF7, IRF8, IRF9, IRX2, ISG15, ISG20, ISLR, ISYNA1, ITGA8, ITGAM, ITGB2, ITGBL1, ITIH4, ITPRID1, ITSN1, IYD, IZUMO4, JAK2, JMY, JPT1, JPT2, JUNB, KATNA1, KCNA2, KCNE2, KCNIP4, KCNJ2, KCNJ3, KCNK1, KCNK2, KCNMB2, KCNN2, KCNN4, KCNS3, KCTD4, KDM2B, KEAP1, KIF26B, KIF3A, KIF5C, KIFAP3, KIT, KLF4, KLHDC8B, KLHL13, KLHL24, KLHL3, KLRC1, KLRC2, KLRD1, KLRG1, KLRK1, KPRP, KRT14, KRT15, KRT4, KRT5, KRT78, KRTDAP, KY, LACC1, LAG3, LAMA2, LAMA3, LAP3, LAPTM5, LARS2, LAT2, LCA5L, LCLAT1, LCN2, LCOR, LCP2, LDHA, LGALS1, LGALS3, LGALS3BP, LGMN, LHX2, LIF, LIFR, LIMCH1, LIPG, LIPM, LITAF, LIX1, LMO4, LONRF1, LOXL3, LPXN, LRG1, LRP6, LRP8, LRRC1, LRRC17, LRRC23, LRRC25, LRRC4, LRRC57, LRRC59, LRRC74B, LRRC75B, LRRN3, LSM12, LSM3, LSM5, LST1, LTF, LURAP1L, LVRN, LY6E, LY6G6D, LY86, LY9, LYPD3, LYPD5, LYRM9, LZTS1, MACF1, MAD2L2, MAFB, MAFF, MAGEE1, MAGI1, MAGI2, MAGOH, MAGOHB, MALSU1, MAMDC2, MAML3, MAMLD1, MAN2A2, MANBA, MANF, MAOA, MAP2K1, MAP2K6, MAP3K6, MARCHF1, MARCHF5, MARCKSL1, MBLAC2, MBOAT2, MCCC2, MCEMP1, MCM10, MCM3, MCM5, MCOLN2, MCOLN3, MCTP2, MECOM, MED21, MED7, MEFV, MEIS2, MEOX2, MEST, METAP1D, METRNL, METTL27, MEX3B, MFAP4, MID1, MID2, MIF, MILR1, MIMS2, MISP, MITD1, MLH3, MLKL, MMGT1, MMP25, MMP3, MOCOS, MOV10, MPEG1, MPV17, MPZL1, MR1, MRPL13, MRPL30, MRPL32, MRPL54, MRPS18C, MRTO4, MS4A14, MS4A4A, MS4A7, MSH5, MSI2, MSR1, MSRB1, MT4, MTERF4, MTHFD1L, MTHFD2, MTHFR, MTSS1, MTURN, MUC16, MUC4, MUC5AC, MUC5B, MVB12A, MVP, MX1, MX2, MXD1, MXI1, MYBPC1, MYC, MYCT1, MYD88, MYDGF, MYH1, MYH10, MYH7, MYH8, MYL11, MYLIP, MYO1F, MYO1G, MYO6, MYOT, MYOZ1, NAA20, NAA25, NAMPT, NAV2, NAV3, NCALD, NCF1, NCF2, NCF4, NCOA7, NCR1, NDNF, NDRG3, NDRG4, NDUFA12, NDUFB1, NDUFS4, NECTIN3, NECTIN4, NEK3, NEO1, NEURL2, NEURL3, NFIA, NFIB, NFIL3, NFKB2, NFKBIA, NFKBID, NFKBIE, NFKBIZ, NHERF1, NHP2, NICN1, NINJ1, NIPA1, NKG7, NKX2-1, NLRC5, NLRP3, NME2, NMI, NMRAL1, NMRK1, NNT, NOC4L, NOCT, NOD2, NOP58, NOS1AP, NPC2, NPM3, NPNT, NPR2, NR2F1, NR4A1, NR4A2, NRBP2, NRCAM, NREP, NRG1, NRROS, NRXN1, NT5E, NTN4, NTRK2, NTRK3, NUAK2, NUDT12, NUDT7, NWD2, NXPE2, OAS2, OAS3, OCIAD2, OCSTAMP, ODC1, OGFR, OOEP, OPCML, ORM1, OSBPL1A, OSBPL6, OSM, OSMR, OTOP3, P2RX6, P2RY13, P2RY14, P3H2, PALLD, PANK1, PAPOLB, PARP10, PARP11, PARP12, PARP14, PARP3, PARP9, PBX3, PCCA, PCDH17, PCDHAC2, PCDHGA1, PCDHGA2, PCGF5, PCLAF, PCMTD2, PCNA, PCYOX1, PDCD1, PDCD10, PDE10A, PDE3A, PDE5A, PDE8B, PDIA4, PDLIM4, PEG3, PER3, PET100, PEX16, PFDN4, PFKFB3, PFN1, PGAP1, PGF, PGLYRP2, PGM2L1, PGM5, PHACTR2, PHC2, PHEX, PHF21A, PHGDH, PHLDA3, PIGB, PIGR, PIK3AP1, PIK3C2B, PIK3R3, PIM1, PITPNM3, PIWIL2, PIWIL4, PKHD1L1, PKP1, PLA1A, PLA2G7, PLAC8, PLAU, PLAUR, PLBD1, PLCB1, PLCE1, PLCG2, PLCL1, PLCL2, PLD4, PLEK, PLEKHA4, PLEKHA6, PLEKHH2, PLEKHO2, PLIN2, PLK3, PLOD2, PLOD3, PLS1, PLSCR4, PLXDC2, PM20D1, PML, PNP, PNPLA1, PNPT1, PODN, POFUT4, POGLUT3, POMP, POU2F2, PPA1, PPFIA4, PPFIBP2, PPP1R10, PPP1R11, PPP1R14C, PPP1R14D, PPP1R16B, PPP1R18, PPP1R3C, PPP4R4, PRDM6, PRDX5, PRF1, PRKAG2, PRKAG3, PRKAR2B, PRKDC, PRKG1, PRKN, PRND, PROCR, PROSER3, PROX2, PRPF38A, PRR36, PRR7, PRSS35, PRXL2A, PRXL2C, PSAPL1, PSAT1, PSD4, PSMA2, PSMA3, PSMA5, PSMA6, PSMA7, PSMB10, PSMB2, PSMB3, PSMB4, PSMB5, PSMB6, PSMB8, PSMB9, PSMC6, PSMD13, PSMD14, PSMD8, PSME1, PSME2, PSMG4, PSRC1, PSTPIP1, PTAFR, PTAR1, PTGER4, PTGES2, PTGFR, PTGIR, PTGR3, PTK6, PTPDC1, PTPN18, PTPN2, PTPN6, PTPRCAP, PTPRD, PTPRO, PTX3, PURG, PXK, PXYLP1, PYCARD, PYGO1, PYROXD2, PYURF, QSOX1, RAB20, RAB29, RAB30, RAB36, RAB5C, RAB5IF, RAB6B, RAB7B, RAB8A, RAC2, RAD51, RALGPS2, RAMP3, RANBP1, RAP2A, RASA4, RASD1, RASGRF2, RASL10B, RASSF3, RAVER2, RBBP8, RBBP9, RBIS, RCAN2, RELB, RELN, RELT, REPS2, RFLNB, RFTN2, RGS1, RGS11, RGS14, RGS16, RGS19, RGS5, RHBDF2, RHOBTB3, RHOC, RHOG, RHOV, RIGI, RIPK2, RIPK3, RMDN3, RMND5A, RNASE4, RND1, RNF114, RNF144A, RNF19B, RNF213, RNF225, RNF31, RNF32, RNF34, RNH1, RNPEP, ROBO1, ROBO2, RPF2, RPL22L1, RPL26, RPL34, RPL35, RPL38, RPL39, RPS15A, RPS24, RPS27L, RPTN, RRP12, RRP9, RSAD2, RSPO1, RTN1, RTN4RL2, RTP4, RUBCNL, RUNX1T1, RUNX3, RYR1, RYR3, S100A4, S100A8, SAMD12, SAMD9L, SAMHD1, SAMSN1, SAP30, SASS6, SAT1, SBNO2, SCAND1, SCARA5, SCIMP, SCN3A, SCN3B, SCN5A, SCN7A, SCRN1, SCRN3, SCUBE2, SDC2, SDC3, SDCBP, SDCBP2, SDF2L1, SEC14L3, SEC14L5, SEC16B, SEC23B, SEC61G, SELE, SELENOW, SELL, SELP, SELPLG, SEMA4D, SEMA6A, SEMA7A, SEPTIN3, SERINC5, SERPINB11, SERPINB12, SERPINB5, SERPINC1, SERPINE1, SERPING1, SERPINH1, SESN2, SETDB2, SF3B6, SFN, SFRP1, SFRP2, SGCD, SGIP1, SH2B2, SH2D1A, SH2D2A, SH3BP2, SH3BP5, SH3D19, SH3GL2, SH3RF1, SH3RF2, SH3RF3, SHANK1, SHANK2, SHH, SHISA5, SHISAL1, SIGLEC1, SIM2, SIX4, SKIDA1, SLAMF7, SLAMF8, SLAMF9, SLC11A1, SLC12A9, SLC13A2, SLC15A3, SLC16A3, SLC17A5, SLC22A3, SLC23A1, SLC25A22, SLC25A23, SLC25A25, SLC25A27, SLC25A51, SLC26A11, SLC26A4, SLC27A6, SLC28A2, SLC29A3, SLC2A1, SLC2A13, SLC2A6, SLC35E3, SLC35H1, SLC37A2, SLC38A6, SLC39A1, SLC39A14, SLC39A2, SLC39A8, SLC44A3, SLC46A2, SLC4A5, SLC5A1, SLC5A3, SLC5A9, SLC6A19, SLC7A5, SLC7A8, SLCO4A1, SLIRP, SLIT2, SLPI, SMARCA2, SMIM13, SMIM41, SMO, SMOX, SMPDL3B, SNAI2, SNED1, SNRPB2, SNRPD1, SNX10, SNX20, SNX25, SOCS1, SOCS3, SORD, SOX11, SOX5, SP100, SP110, SPAG17, SPARCL1, SPATS2L, SPDEF, SPDL1, SPECC1L, SPHK1, SPI1, SPIRE2, SPRR3, SPRY1, SPSB1, SPTA1, SQSTM1, SRCIN1, SRPK3, SRPX, SRPX2, SRR, SSC4D, SSPN, SSR2, ST6GALNAC3, ST8SIA2, STAB2, STAP1, STARD3, STARD4, STARD5, STAT1, STEAP1, STEAP4, STING1, STK40, STOX1, STRBP, STX11, STXBP4, STXBP6, SURF4, SUSD3, SYBU, SYN2, SYNE2, SYNE4, SYNM, SYT12, SYT17, SYTL2, SYTL3, SYTL4, TACSTD2, TADA2A, TAF4B, TANK, TAP1, TAP2, TAPBP, TAPBPL, TASL, TASOR2, TATDN3, TBC1D13, TBC1D16, TBC1D30, TBCC, TBX21, TBX6, TCAF1, TCEA2, TCIRG1, TCP11L2, TDRD7, TDRKH, TENT4A, TENT5A, TENT5B, TET1, TFF2, TGFB3, TGFBI, TGM1, TGM2, TGM3, THEM5, THEMIS2, THOC6, THRB, TIFA, TIFAB, TIMM50, TIMP1, TINAGL1, TIPE2, TLCD1, TLCD5, TLR1, TLR2, TLR3, TLR7, TLR9, TM7SF3, TMC5, TMCO4, TMEFF1, TMEM106A, TMEM108, TMEM126A, TMEM140, TMEM144, TMEM150C, TMEM160, TMEM171, TMEM176A, TMEM176B, TMEM184B, TMEM184C, TMEM192, TMEM200A, TMEM219, TMEM232, TMEM245, TMEM35B, TMEM44, TMEM50B, TMEM51, TMEM54, TMEM64, TMEM86A, TMEM8B, TMOD1, TMPRSS2, TMPRSS4, TNF, TNFAIP2, TNFAIP3, TNFAIP6, TNFRSF11A, TNFRSF18, TNFRSF19, TNFRSF1B, TNFRSF4, TNFRSF9, TNFSF14, TNFSF8, TNFSF9, TNIP1, TNIP3, TNNC2, TNNI2, TNNT3, TOB1, TOR1AIP1, TOR1AIP2, TOR3A, TPGS2, TPK1, TPPP, TRABD2B, TRAF2, TRAFD1, TREML2, TREX1, TRIB1, TRIB3, TRIL, TRIM14, TRIM17, TRIM21, TRIM25, TRIM47, TRIM6, TRIM69, TRMT61A, TSPAN12, TSPAN18, TSPAN2, TSPAN4, TSPAN7, TSPO, TSPYL4, TTC23, TTC28, TTC39C, TTL, TTLL1, TUBA1C, TUBB2B, TUBB3, TUBB6, TWF2, TWSG1, TXNDC16, TYROBP, UBA7, UBD, UBE2H, UBE2L6, UBE2M, UBTD1, UGGT2, UHRF1, UNC79, UNC93B1, UPK1B, UPP1, UQCC2, UQCRB, USB1, USP18, USP25, USP46, VAMP1, VANGL2, VAV1, VCAM1, VCAN, VCPKMT, VEPH1, VGLL3, VIPR2, VLDLR, VMP1, VPS37B, VSNL1, VWA5A, WAS, WASF3, WDR45, WFDC5, WHAMM, WIF1, WIPF3, WNT10B, WNT2, XAF1, XBP1, XCL1, XDH, YPEL1, YPEL2, YRDC, ZBP1, ZBTB32, ZC3H12A, ZC3H12D, ZC3HAV1, ZC4H2, ZCCHC2, ZFHX2, ZFP14, ZFP2, ZFP30, ZKSCAN4, ZMYND11, ZMYND15, ZNFX1, ZNRF3, ZSWIM9, ZUP1
